Paper: PMC8572118
Gene lists read by software from the paper's tables and supplementary files (Rummagene). Names were converted to human gene symbols, whatever the organism studied; row order is not kept.

Column: sccaa-14-51.nxml--Gene
Caption: functional responses, such as proliferation, migration, and differentiation were overexpressed (p < 0.05). In **Table 5**  Downregulated Cytokines and Receptors That are Responsible for DBMSCs’ Migration and Other Genes That are Not Necessarily Related to DBMSCs Functions in the Presence of LPSIL27IL5IFNA2LTATNF
Genes (8): CXCL9, CXCL13, CCL13, IL15, CXCL12, CXCR2, CCL11, CCL20

Column: sccaa-14-51.nxml--Fold_Change_Control_vs_10µg_mL_LPS_1
Genes (5): BMP2, CXCR1, IL1B, CXCL5, IL9

Column: sccaa-14-51.nxml--Fold_Change_1
Genes (5): IL5, IFNA2, TNF, LTA, IL27
